Paper: PMC3483065
Gene lists read by software from the paper's tables and supplementary files (Rummagene). Names were converted to human gene symbols, whatever the organism studied; row order is not kept.

Column: gcts53-349.nxml--Gene
Caption: by reverse transcription using a High Capacity RNA-to-cDNA kit. Wound maturation-associated genes (listed in **Table 2**)  Primer sequences and optimized concentrations for real-time PCRCOL1A1COL3A1FN1MMP1TGFB1TGFB2TGFB3CTGFASMAFGF2HGFSCFHARPGAPDH
Genes (13): ACTA1, CCN2, COL1A1, COL3A1, FGF2, FN1, GAPDH, HGF, KITLG, MMP1, TGFB1, TGFB2, TGFB3
